Paper: PMC6095034
Gene lists read by software from the paper's tables and supplementary files (Rummagene). Names were converted to human gene symbols, whatever the organism studied; row order is not kept.

Column: fcvm-05-00107.nxml--Effector
Caption: (Table 1), and the other with transgenic animal models and their cardiovascular phenotypes (Table **2**)  Transgenic oxidant and antioxidant animals and their effects on cardiovascular systemNOX1NOX2NOX4SOD1Atox1Trx1ATP7A
Genes (5): CYBB, NOX1, ATP7A, NOX4, SOD1
